Paper: PMC11127429
Source: Rummagene, which extracts columns of genes from supplementary tables. Genes are given as human symbols even where the study used another organism, and not in the table's order.

Column: 12967_2024_5299_MOESM2_ESM.xlsx-Sheet1-Supplementary_Table_S2_The_profiling_targets_related_to_Salinosporamides_SSAs_in_SP_and_STP
Genes (212): CHUK, CCR1, HDAC4, P2RX7, CDC25C, TOP2A, CDK5, GPBAR1, TDP2, RPS6KA6, NTSR2, AKR1C3, PIK3CG, PTGS1, GPR55, PKN1, CCNE1, F2, TFPI, MARK4, NFE2L2, SLC6A4, NTRK3, ABCB1, HDAC8, CTSB, TLR8, CCR2, BACE2, CTSD, KLF5, P2RY12, GRIN1, BMP2K, WDR5, QRFPR, ADORA1, ITGB1, S1PR5, PLA2G2A, NT5E, FABP4, ATG4B, ANPEP, GRB2, TYRO3, NOS3, PSMB1, TLR4, CYP19A1, PSMB2, PTPN2, ACACB, CBX4, GPR6, PTGS2, PRKAA1, PTPN11, LNPEP, TRIM24, KIF11, SPHK1, EGLN1, HDAC11, CYSLTR2, LDHA, ADAM10, SLC9A1, CLK2, MMP8, DPP9, SLC2A1, STAT3, ICMT, HDAC2, PRCP, S1PR3, PSMB5, DHFR, DCUN1D1, GCK, METAP2, PDGFRB, PRKCD, FFAR4, ADORA2B, CDK1, PDGFRA, PTGER2, CD38, PIK3CD, MAOB, CNR1, TACR2, SCN3A, MAP2K2, SCD, CYP3A4, HIF1A, HCAR2, F7, NOS2, NR1I2, GRIA2, CDK2, RPS6KA1, HDAC1, DRD2, BLM, MARK3, ULK3, HDAC10, FPR2, PRSS1, HDAC5, XDH, RPS6KA5, FKBP1A, PRKCA, CHRM1, MAPK1, CACNA1B, APEX1, ABCC1, MTOR, FPR1, CDK7, PDE7A, CDK4, MMP1, PIK3CA, TDO2, MC4R, HSD17B10, ABL1, PDE3B, SERPINE1, PIK3CB, SCN2A, GPR17, DUSP3, PRMT5, IDO1, GSTP1, HSD11B2, EZH2, ENPP2, DUT, SLC5A1, CES1, AAK1, AR, ALOX12, GSK3A, HTR2C, ADRB1, GUSB, NOTUM, STING1, CXCR6, CLK1, DPP8, CSNK2B, ACACA, HRH3, PPIA, PKN2, CLK4, KDM4A, FFAR2, CFTR, KDM4C, ITK, HTR7, PLAT, SLC40A1, HDAC9, PIK3R1, SLC6A5, SCN5A, SAE1, TMPRSS6, TDP1, STK3, LDHB, F11, HSP90AB1, NR3C2, KEAP1, F13A1, CACNA1H, TBK1, CNR2, GPR35, TNIK, TYMP, NFKB1, PDE3A, CHRNB4, KDM1A, PSMB9, FCGRT, C5AR1, GHSR, AURKB, SIRT2, GLRA1, RXFP1, FPR3, HSP90AA1, PTK2B, AOC3

Column: 12967_2024_5299_MOESM2_ESM.xlsx-Sheet1-Unnamed_1
Genes (267): JAK3, DAGLA, TERT, GSTP1, P2RX7, CYP17A1, TOP2A, AR, NPY5R, MAP3K14, UTS2R, PDE4B, PYGM, PIM2, ADAM17, FGFR1, IDH1, PIK3CB, AKT1, BRD4, PIM1, PDE5A, BDKRB1, ADORA2A, CDC25B, CYP11B2, NR1H3, NQO2, IRAK4, KCNE1, PTK2B, MDM2, LGMN, FPR2, CCNB3, PIK3CG, ADORA1, GRM4, TAAR1, RPS6KA2, KDR, PPOX, MAPK11, PIK3CD, PGR, KIT, PYGL, PIK3R1, OPRL1, MAPK3, FPR1, KLK7, RAF1, PLAT, NR1H2, CDK1, CDK5, CA12, GRM5, HCRTR1, PRKCG, MMP1, FNTA, LIPE, ALOX5, PDE9A, S1PR1, TLR7, AURKA, KCNJ11, FARS2, CA13, KCNA5, CSF1R, MMP13, CCR3, PSEN1, PSMB5, DRD2, AVPR1A, CA2, PSENEN, GRIN1, GABRA6, HPGDS, CYP3A4, LIPA, PDE2A, FLT1, GPR139, CHEK1, KLK5, NUDT1, CDC7, F10, CCKAR, GLRA1, ALDH3A1, BRD2, PRSS3, PTAFR, NAMPT, MAPK1, S1PR3, CCNA1, ALPL, MAPK14, HTR2B, PREP, IDO1, JAK1, NR1I2, TYMS, FYN, CA7, CDK2, GLRA2, MPO, MYLK, SYK, MET, PDGFRB, NCSTN, HTR4, MKNK2, LIPG, HTR5A, CNR2, CA14, MTNR1A, ESR2, GRIA2, ICMT, CCKBR, NOS2, CASP1, ADAM10, CA6, MAPK8, VDR, CCND1, SIGMAR1, CNR1, YES1, CDC25A, CCNA2, EDNRA, PIK3CA, EIF2AK3, SCN5A, STAT3, CA5B, APP, CCNE1, MMP9, TRPV1, MTNR1B, PPARD, CDK4, CCND3, GABRA1, NTRK1, HTR7, ROCK1, SLC6A9, PSMB1, CXCR2, PER2, HSD17B2, DRD4, KCNQ1, TBK1, ROCK2, APH1A, CCNB1, CYP11B1, PTGS2, ABL1, GSK3B, SRC, GABRA2, OXTR, TRPA1, PDE7A, CA1, PTGES, TRPM8, GRIN2A, DUT, PRCP, DYRK1A, SCN9A, GABRA5, IGF1R, CYP19A1, ERBB2, TLR8, AOC3, AMPD3, GABRG2, AKR1B1, PGGT1B, JAK2, HTR1A, ASAH1, PIM3, IMPDH2, CSNK2A1, FKBP1A, CDK5R1, NR3C1, HTR1D, CCND2, FAP, SSTR3, PDE10A, PARP3, MAP2K1, CREBBP, PRKDC, TYK2, F11, P2RX3, SLCO1B1, SIRT2, AURKB, GABRA3, GRM2, ADRA1D, PLK3, PSEN2, CYP2C19, CDK9, KIF11, PARP1, MTOR, SLC5A1, HMOX1, MAOB, APH1B, EGFR, TDO2, HMGCR, MAPK10, DGAT1, ADORA2B, CA9, TSPO, HTR6, CA3, GABRB3, CCNE2, LRRK2, CFD, CYP2D6, CCNT1, PLK1, HCRTR2, ABCC9, CCNB2, FLT3, CYP51A1, CES1, PSMB2, MAPKAPK2, CA4, LTA4H

Column: 12967_2024_5299_MOESM2_ESM.xlsx-Sheet1-Unnamed_2
Genes (61): AOC3, STAT3, SLC5A1, SIRT2, DUT, PSMB2, PTGS2, DRD2, HTR7, PIK3CB, GLRA1, PRCP, S1PR3, GSTP1, ADORA1, CNR2, ICMT, SCN5A, CDK1, CNR1, PIK3CD, CDK5, FPR1, ADAM10, IDO1, F11, CDK4, PIK3CG, MAPK1, CCNE1, PSMB5, FPR2, NR1I2, AURKB, PLAT, MAOB, TOP2A, PIK3CA, CES1, ADORA2B, NOS2, PIK3R1, MTOR, TBK1, PDE7A, TDO2, GRIN1, CYP19A1, TLR8, KIF11, MMP1, CDK2, AR, PDGFRB, FKBP1A, PTK2B, ABL1, PSMB1, P2RX7, GRIA2, CYP3A4
